Paper: PMC11033199
Gene lists read by software from the paper's tables and supplementary files (Rummagene). Names were converted to human gene symbols, whatever the organism studied; row order is not kept.

Column: mmc1.docx-0-Gene
Genes (14): FTH1, FTL, GAPDH, IGF2BP1, IGF2BP2, IGF2BP3, METTL3, NCOA4, PTGS2, SLC40A1, TFRC, YTHDF1, YTHDF2, YTHDF3
